Gene lists read by software from the paper's tables and supplementary files (Rummagene). Names were converted to human gene symbols, whatever the organism studied; row order is not kept.

Genes (1521): FAM162B, RUNX3, FMN2, VNN1, OAS2, PRELP, NANOS1, SLC27A3, SCN2A, FAM149A, F2RL3, AQP1, DNAJB4, SEZ6L2, BCL3, HOXC5, COL5A1, POT1, SLC24A3, ZNF135, TBX18, SKAP2, GALNT14, IRF1, RGS2, CLCN1, DDX60, CERS4, STK26, LY96, EPHA2, FLVCR2, NKAPL, DLX2, NIM1K, BTBD19, OAS1, SMIM3, IFIT2, IFIH1, PDE1B, TRIB2, ADTRP, NATD1, SGMS1, BGN, NPR3, TEC, LPAR3, DLL3, PCDHB2, DHRS3, GPX2, NCALD, NMU, GUCY1B1, GSDME, PDZD2, LRRC52, NALF1, TMEM156, UGT2A1, MORN5, SAMD9, SLC7A7, PLEKHH1, MUC5B, ANO9, SLC6A15, BFSP1, UCP1, GABRG3, PLAC1, DRD2, VEGFD, KCNC4, RTN1, LRCH2, SCD, KCNJ8, FYCO1, HDAC9, ROBO4, OR2T6, SNRPE, PSG8, RAP1GAP2, B4GALT1, HEYL, NRG1, STMN2, ZDHHC2, ISG20, CLCA2, HOXA6, FRY, CEP15, PKIA, GPR176, KCNMA1, EFNB1, BOC, C1R, ALX1, PIMREG, HEPH, PMF1-BGLAP, DACT2, CCDC138, RAPGEF2, PLAC9, NAP1L3, ANKRD34A, PLPPR5, GRIA3, NDOR1, PRSS2, DIRAS2, IGFBP5, ABCA3, RCAN2, FRRS1, OR4C16, KRCC1, VIPR1, MREG, HERC6, NLRP7, ITGA8, ZNF396, TMEM154, ACVRL1, GNG2, SYNGR3, ALKAL2, RBPJ, EPSTI1, OCM, LAPTM4B, ELMOD1, PDCL2, IFITM10, SLC16A4, LRRC34, GPSM2, CD34, GRIN3B, HOXD11, DENND1A, BRD3, C4BPA, TOX2, HOXD8, TNFAIP6, COLEC12, PTF1A, ARHGEF40, NTF3, NINJ2, EFCAB13, EPB41, MORN4, CHSY3, DOCK4, CSTA, PARP14, TMEM201, IFI44L, RNF150, IFI35, SLC35G1, NCOA7, CYBB, AMIGO2, PSD3, PRAG1, PDXK, LRFN5, PALM, CSPG4, CFAP96, TMEM100, SLC14A1, PODN, ZNF689, RASSF4, CLSTN2, LRRTM2, VPS9D1, IRX1, GDF3, RAC2, VAT1L, ABLIM1, SCGB3A2, ITGA2, CIDEA, PF4, UNC5B, CXCL8, GAL, KCNMB4, FAM114A1, TUBG2, DOK5, ACTN1, EPB41L3, SLC25A4, NUF2, SERPINB7, LOC102723564, SH3PXD2B, NAV2, RNF175, TXNDC16, GDF15, FUT8, HPGD, PARP12, ZNF749, HOXB5, FERMT1, BTG2, MTERF4, DDAH1, A2ML1, CHST11, NMNAT3, PCDHB10, ALPK2, SHROOM2, GAS1, DNTT, RSRP1, KCNQ5, CDH18, THBS2, LIMS4, IL22RA2, GCNT3, IL13RA2, PDILT, PTH2R, PGCKA1, HOXA5, CAPG, NR3C1, KIF14, ANGPTL2, HMMR, SYTL2, TRIOBP, ZNF804A, NXPE3, KLHL5, RGS20, TM4SF18, RIMBP2, PCOLCE2, PSG2, PLSCR1, BMP2, SHFL, FAM20C, CNTRL, TSC1, LBH, ERCC6L, AGFG2, GABRE, RGS7, FCGRT, EMILIN1, RAD51AP1, SH3BP1, IFI27, LCE2C, PRODH2, TLR1, RPL27A, KRT19, LCE2A, HNF1B, GFPT2, CCN1, JUP, GASK1B, GK3, OIP5, HSD17B12, CORO2B, ARL2, EREG, BPGM, PIERCE2, OLFML2A, GAREM1, PARP9, CXCL12, PXDN, HS3ST4, FOXF2, SHROOM1, EMX1, NRN1, SOX6, UPK3A, OXTR, PRXL2C, CD82, BTNL2, CMPK2, TBX2, PPP1R3A, SYT4, MSX1, ARHGAP28, SPATA13, ERICH5, SPP2, FPR3, PLEKHF1, KRT6C, FBXW12, SLX9, TMEM178A, TM4SF1, VASN, LOXL2, HDHD2, SNTB1, KRABD5, CCDC92, COASY, LILRA2, CCNA2, FAM107B, MYH15, BPIFC, DNAJB9, NOX4, SHOC1, PNKD, MICAL2, AQP9, SEMA4A, LOXL4, ENPEP, ABRA, PRXL2A, HCAR1, DEPTOR, TES, KCNJ6, COMP, EHD3, PLCL1, TSPAN6, HERC3, CALCRL, SULF1, S100A8, HHEX, SNAI2, GPR12, TMPO, ZNF676, RPLP0, TENT5A, IRF7, SLC38A4, PTPN22, C11orf71, TUSC1, SH2B2, STAT1, NAA60, EBNA1BP2, IFFO1, TIPE3, MMD, MXRA5, PDE8A, HLA-DOB, DNER, AGTPBP1, OSBPL10, IER3, SLC60A1, AGRN, HCLS1, MYD88, CCNB2, C12orf57, SAMHD1, PLAU, ANTXR2, C3, PLD5, FBXO32, LRRC74A, LPAR1, DBF4B, ERVH48-1, HSD17B2, MOXD1, KCNK1, CYP26B1, PSME1, AKR1C2, ARL4C, PNLIPRP1, BSN, GJD3, ADAMTS9, TMEM176B, CD9, SLC20A1, TMEM140, C2orf66, SCIN, ISG15, SPRY3, NAV1, MEIS2, VAMP2, INSIG2, BMP3, ST8SIA5, ZNF302, TSTD1, DENND5B, FHL2, ASPN, RAB12, FOXO1, TEX36, SMPD4, HOXC8, TNFSF4, PDLIM3, KCTD4, TPD52L1, CDCA7L, RXRG, KYNU, CD177, LYN, GBP1, TNFRSF14, FST, ANO4, RAI14, GRM2, TTC39C, SOX4, OSR2, VCAN, ALDH1A3, CLEC4G, EPHA4, RCBTB2, GSTT1, SH3BGRL2, SYNC, CORO6, LEAP2, HAP1, SFRP1, ID1, STK10, MLH3, EIF5A, ASPHD1, C6orf15, THSD7A, ANKRD7, PRIM1, CD24, MMP2, DUSP6, SGK1, INSRR, RAMP1, NMI, PLBD1, IGSF6, PCDH18, GSAP, PRKG1, GYG2, CSGALNACT1, IL4R, MCM4, PAK3, ENDOV, C3AR1, HIF3A, PRICKLE1, DPYSL4, TNFSF13B, PPP1R9B, EYA2, IFNK, MMP10, ABCA5, LILRB2, HTR7, PCDHB7, BST2, PENK, HSD17B1, SERPING1, GSC, WWC3, TNC, PAQR8, SCUBE3, PDC, SLC16A9, HOXD4, CENPQ, LRRC43, LARGE1, SHCBP1L, TSPAN13, STPG3, ZIC1, CPM, ICOS, ARHGEF19, TNFSF11, RSPH4A, ANOS1, GPR37, MAB21L1, H4C9, WWC1, TSPAN18, SERTAD3, XG, ELAPOR2, CXCL2, FGG, APCDD1L, SMAD1, PHLDA1, NIBAN2, XAF1, TRIM13, MNS1, KCNT2, IFI6, HNMT, DCBLD1, BNC1, SERPINF1, PABPC5, BEST4, KRTAP2-3, LCN10, SNAI1, ANKH, SMCR8, CDKN3, LAMA2, RNF24, MECOM, TCF4, STK17B, ADRA1B, SLC16A6, FNDC4, DPP4, FCRLB, LXN, CYP7B1, P2RX6, TRDN, CD40, HERC5, EPHB1, PLIN2, TCTN1, FAM180A, MYL2, ACKR4, GDPGP1, GTPBP1, CFAP54, ASS1, STOML3, FHIT, DSG4, GPR87, PCOLCE, MTBP, AVPI1, LGSN, LPIN2, FBLN5, SYCN, PLPP7, NAP1L5, SERPINB2, RIPK3, ETS2, PNN, LRRC19, SKA3, MAP7D2, CYTH3, LDB2, MRPL43, COL4A5, PTPRU, F13A1, TACR1, GBX2, CDA, ACTR3C, OR10G8, HMGB2, ADA, FGF14, ZBTB8B, IL20RB, TMEM37, WWTR1, DBNDD1, NTM, PDPN, ITPRID2, HMGCS1, ZNF880, SRPX2, NPR1, KCNIP2, EBI3, ZACN, DRP2, OGFR, THSD4, HEXD, SCN9A, PDE4D, CLEC1A, VSTM2L, PLAT, UTP25, PKD1L3, MC4R, GCKR, GMFG, SH2D5, PCLAF, MALL, FAM47E-STBD1, KRTAP1-5, FOS, DEFB136, HOXD3, THRB, CABCOCO1, HSBP1, SLC25A27, TYRP1, CCDC77, MX2, RPS26, TNFRSF11B, HTR2A, CYGB, L1TD1, ARHGEF28, NETO2, PTPN3, FBXW10, ERAP2, TDRD1, GMPR, PRSS12, FNDC5, SECTM1, RBP1, APOD, MMP14, CLPB, PFKFB4, SETD6, KIT, CPE, SLC30A8, PSMB9, KCNG1, ARHGAP26, MATN2, RGMA, DSC1, SH3RF3, LGR4, C5orf46, PDE1C, CTLA4, PHOSPHO2-KLHL23, IER5L, CCDC68, ZNF415, ADAMTSL1, SERPINA11, EML1, ITGA6, LYPD6B, RRAGD, SMS, DSP, GDPD5, SPON2, SLC39A8, LMCD1, TDRP, GEM, APPL2, KLHDC9, INMT, MMP13, GLIS1, APLNR, PEX5L, RASIP1, KBTBD11, ANKRD18A, KRTAP5-6, GALNT7, BEX4, SNTG1, ENOSF1, TCEAL7, THEM4, DIPK1B, DEPDC1B, MCM8, TMEM51, RGN, EP400, RBL1, AFAP1L1, RGS4, XRCC2, PCDH9, CCL5, IL6, PLEC, PLD3, WWOX, PEG10, KCNS3, TMEM97, KNDC1, SLC8A1, NEURL1, IGF2, AREG, CADPS, SYCE1L, MAN2B2, PTGFR, COL11A1, TBC1D10C, TAF4B, APOL4, CEACAM3, PTPRD, CDKL1, TSPAN10, TYMS, ABCC4, SLC16A1, PSG5, ANKRD37, COXFA4L3, SACK1D, BRINP2, HOXD10, LRP4, RGS1, DNAI2, PI16, CCDC181, MACROH2A2, SOHLH2, LRMDA, NDN, PGRMC1, PITPNC1, GLG1, ANKRD22, PRSS50, CASQ2, ARSL, HOXC9, QPRT, HGF, INO80C, USP18, FAR2, H1-4, SLC23A3, ETV3, IQCF3, VSTM4, RPP40, TIMP2, TMEM63C, RIPOR3, PGS1, TBX3, ID3, SKP2, KRT35, MPP2, OR4K13, MACF1, ATP10A, TFAP2A, TFAP2C, CDKN1C, HENMT1, WNT7B, PRRC2A, ZNF83, OR10X1, ZNF521, SCG5, PGM2L1, CDKN2B, ZNF239, MYO1D, SLITRK6, CD70, VCAM1, LOX, SMAD7, AKR1C8, MYH9, SPP1, EDIL3, ENPP4, PRSS3, MET, ADARB1, SLC12A7, RFLNB, LAMB4, COL7A1, SLC38A11, SH3KBP1, CDH10, BORA, SLITRK1, PDGFRL, STK32A, CPED1, EVI2B, FGD4, GOLM1, BST1, CTSB, FOLR1, NAPRT, LRRN3, GK, RCOR2, ADD1, PRSS23, EPHB2, MAP1LC3C, PRR16, ENOX1, IFIT1, NEK10, ITPKA, IRGC, RFT1, MVB12B, GOLGA8B, MBP, HMOX1, PARP8, PSMB10, LPAR6, KCNN4, APOL6, MPHOSPH6, VPS13A, CLTRN, NCR3LG1, KSR1, TARDBP, SOX2, PLCB1, RASL11B, KLK2, EFHC2, WASF3, CXCR5, MGARP, KIF20A, ADGRL4, BEND4, OPN4, ABCC9, KRT18, EMX2, TROAP, SNCG, EHHADH, SCIMP, CPT1C, MOCOS, GULP1, ADAMTS18, MN1, CASP4, TRIM47, LRRC2, TYMP, CCRL2, ANPEP, PLXNA1, FLYWCH1, PLPP1, PTPN13, LTV1, AMPD1, TNFRSF19, KRTAP1-1, GINS4, RBMXL2, STMP1, GCAT, SDR42E1, TSC22D1, CSRNP1, NCF2, ALDH1A2, RGS16, STARD4, BCAR1, SACK1E, EGR4, TEK, ACVR2B, CNGA2, F2R, SMR3B, CKB, THSD1, FAM216B, LURAP1L, PLAAT3, TRIB1, CDC20, LGI1, ACHE, MINDY4, BAIAP2L2, PPP1R3C, ZNF589, CSNK1D, DMD, HOXD13, PLEKHA5, IGFBP4, ACTG2, SESN3, ABI3BP, EPS8, FAM110B, XKR4, PDLIM7, OR1D5, MFAP5, HPCA, MMP12, NUDT13, ZNF474, BCL7A, HOXD9, CD247, DIAPH3, CLEC14A, BEX2, TBKBP1, SCARA3, HHIP, FRK, ATL1, HSPB2, SOCS3, NPTX2, CTSS, CASP1, FAM89A, PTGES, TTLL6, GPM6B, HLX, CD36, ARHGDIB, CRYAB, CD83, FUCA1, SALL2, LOC728392, PPARGC1B, XKRX, REN, ICAM1, TNFRSF21, MAP3K7CL, BTBD3, BHLHE40, HSPB7, MEGF10, CARD19, CXCL6, LRTM2, DUSP10, ECSCR, EEPD1, C1orf54, CD8B, METTL14, BEND7, TACC1, EIF2B2, SLC4A4, ABHD12B, CYSTM1, LTBP3, TRPA1, LITAF, FRMD5, NME9, HOXB8, WNT16, RASGRF2, ANKRD1, DPEP1, SLC43A3, FOXL2NB, KANSL1L, NEFL, FGF3, RNF152, VAV3, IL19, FBLN1, ASMTL, CX3CL1, ADAM23, OLFML2B, OR5D18, MCUB, COL19A1, OR8D2, NAALADL2, FLG, PTGFRN, NCAM1, TAGLN3, PLCL2, TMPRSS12, ITGB3BP, PELI1, OR51A4, TAPBPL, PRLR, ARAP3, GNG7, ST3GAL5, DNAI3, HIP1, ZNF483, SHOX2, RHBDF1, C19orf73, UTS2R, ZWINT, AKAP11, MTSS1, IFIT3, XRRA1, FKBP9, LMBRD1, HOPX, CFAP157, EID3, WNT5A, CXCL5, TSPAN15, TMPRSS11D, MICOS10-NBL1, PLOD2, ALDOC, MX1, MAB21L2, PSG3, ZNF385D, UHRF2, CYP39A1, PCDH19, TRNP1, CCDC80, BEX1, SPTBN5, TMEM242, DTX3L, TICRR, MMP8, SKA1, NPPC, CMTM1, DNAJC12, TMEM35A, SLC35D3, PTN, ENAM, DEFB107B, TAGLN, P2RX5, ZNF81, SPACA5B, NKX2-6, CCDC34, INSIG1, CHRNA1, BATF3, ADGRG6, ACAN, MCTP2, VSNL1, NACAD, GLP1R, CCL26, RCN2, PDK4, ALCAM, MYO10, FOXS1, HOXB4, HTRA3, TPST1, LCA5, PAPLN, RNF213, ANO7, FUT6, RSPO3, GYPE, NOG, ABCA13, FAM20A, SGCG, KHK, GALNT8, TMEM132A, AGTR1, KRT34, CH25H, TBC1D8, AKR1B10, PRSS57, AKAP7, BMP10, MMP7, PRKAR1A, GIPC2, GLB1L, ULBP1, CHRM1, STAT4, MIMS2, ARID3C, ETV6, PLEKHH2, NINJ1, UBALD2, CYP2E1, BIRC3, RAD52, TLE1, SVIL, TDO2, FGF7, OR4D1, ABTB3, MICALL1, ZMAT1, CDH6, COL10A1, MMP1, CHST15, SYNGR1, DLL4, SPRED1, MEIS1, NSD2, PRDM15, PID1, EDNRA, MB21D2, MCL1, C2, ITM2C, SHANK3, PDCD1LG2, RFTN2, FANCD2, ACTN3, CLU, EYA4, SLC39A12, F10, KCNB1, NECTIN1, CXCL3, EBF4, SLIT2, ANKRD65, TRMT6, HOXA1, NFE2L3, EFNB2, C3orf52, FAM171B, INHBE, ASPM, VWA5A, SSTR1, DNALI1, CHI3L1, MRGPRX2, JHY, CASS4, EPHX4, DNAAF11, ICOSLG, VRK3, TGFB1, IRF9, TGM2, ATP1A2, KRT83, TEX28, NCOR2, NETO1, DUSP4, PIGA, SATB2, SCD5, A2M, PTHLH, BCL2A1, ANKRD11, PANK3, ISLR, ABCA1, TM6SF1, DIO2, ARHGEF39, LHX8, LGALS3BP, RAB27A, CEP55, FGD6, PLEKHG3, CFH, ISYNA1, SLCO2A1, TLR2, RTKN2, KCNE4, HCRTR2, CYP19A1, SOCS5, TFEB, TMCC3, CHAC1, CDCA3, CENPM, FMN1, SNAP25, MBOAT1, SAMD9L, ALPL, ZBTB16, CMTM8, PODNL1, SERPINB9, PDGFRA, TDRD9, PTPRCAP, CDC45, USP2, MEF2C, SLC16A3, CTSC, CALB1, RUBCNL, ADAMTS5, TSLP, ASIC1, SLC9A9, LNX1, LACTBL1, HAGH, OTUD7A, LRRK2, CD274, ALG1, OASL, DUSP1, SERTAD4, CYYR1, GJB3, PIAS2, IRAK3, RAB36, HOXB7, G0S2, F2RL1, KANK2, RHBDL2, HABP4, METTL2A, VXN, FRMD6, TRPV1, BMP4, DMPK, HTRA1, KIDINS220, IFITM1, CDCA8, GKAP1, UBE3D, ADGRL2, COL18A1, NDUFC2-KCTD14, CPLX1, DCT, GPX1, TNFRSF1A, TFRC, DNAJC5G, ALDH1A1, PKIB, CPXM2, CHCT1, LACC1, SOSTDC1, PMEPA1, SORBS2, C1S, C1orf198, XPC, VEGFA, CDK5R1, CALHM6, ZSCAN18, PLGRKT, STON1, WLS, CRIP2, YPEL1, TBX15, PHLDA2, IGFBP6, TMEM158, RAPH1, FBXL2, THEMIS, TNIP3, TMEM131L, RAB19, PCBP3, PLAAT4, FBLN2, GNG3, DAP, PTX4, ZNF704, FAM13A, VLDLR, AHNAK2, KCTD15, SIPA1L2, PAPSS2, HMSD, NMNAT2, RSPH9, SHC4, SLC7A2, KCTD12, CADM3, ZMYND10, EPHA5, NHS, AKR1C3, AEBP1, IL1RAPL1, RAD54L, NXN, STC1, RNF157, B3GALT2, PRRX2, SAPCD2, DLGAP5, DOCK9, TMT1A, KRT6A, PARD3, PXDNL, ERO1B, IFNG, MYLK, ACKR3, CNTN3, PF4V1, CD163, MEDAG, LRRC17, KLF5, LYPD1, CHPF, FAM131B, KLHL35, NUP98, NPAS2, MYL1, IGFBP3, AP1S3, HIVEP2, BACE2, HOXB2, FAM241A, MYBL2, CBLN2, PCDHA1, GPAT2, TNNC2, MCM7, SETMAR, ADORA2B, CD109, BDKRB2, CES4A, ABCA6, ZP1, GUCY1A1, DCX, DNHD1, SRGAP3, TLCD4, RHOJ, ZNF610, HAND2, ZFHX3, TMEM26, FBXO6, VAV1, GJA1, IRS1, IGF2BP2, THNSL2, AP4B1, SERPINI1, DKK1, PTGDS, RAB27B, TMTC1, CD14, OLAH, EVA1A, PDE5A, FAM228B, FLNB, CLSPN, PODXL, CFHR5, SEMA6D, RASL12, CCNA1, ATF7IP2, ABHD2, STXBP6, OR9I1, FUBP3, ABCG1, FHAD1, RRS1, ADGRG2, CLIC6, SCAMP5, PMP22, POLE2, LAMC2, GRTP1, RECK, LILRA6, HSPG2, SPIN3, HPCAL1, MAP3K5, MRAP2, FOXR2, LCE2B, TRIM55
Column: 41598_2018_37291_MOESM2_ESM.xlsx-hiTSC-D_vs_hiTSC-F-Unnamed_8
Caption: Supplemental Dataset

Paper: PMC6365514 (part 5 of 5)
